Paper: PMC12645015
Source: Rummagene, which extracts columns of genes from supplementary tables. Genes are given as human symbols even where the study used another organism, and not in the table's order.

Column: 41467_2025_65288_MOESM4_ESM.xlsx-Supplementary_Figure_6a-Unnamed_1
Genes (7): CCR7, CD69, CXCR5, IL7R, ITGA1, ITGAE, KLRG1
